Paper: PMC6463399
Source: Rummagene, which extracts columns of genes from supplementary tables. Genes are given as human symbols even where the study used another organism, and not in the table's order.

Column: CCDT-18-929.nxml--Unnamed_3
Genes (11): AR BCL2L2 BTG2 CD44 E2F6 MAPK7 PTEN ROCK1 SGPP1 TFPI2 ZEB1
